Paper: PMC11196612 (part 1 of 2)
Source: Rummagene, which extracts columns of genes from supplementary tables. Genes are given as human symbols even where the study used another organism, and not in the table's order.

Column: fgene-15-1409226.nxml-TABLE_1-Closest_gene
Genes (21): STAT4, VAV3, TPO, CD44, TICAM1, ACAP1, IFNE, FOXE1, GSTM3, FAP, SESN3, LIF, RBPJ, PTPN22, LPP, POU5F1B, ARID5B, PGR, SH2B3, C1QTNF6, TRIB2

Column: fgene-15-1409226.nxml-TABLE_2-Symbol
Genes (9): PCSK7, C1QTNF6, TRMO, CTLA4, SH2B3, DCLRE1B, TLR3, HLA-DPB1, THOC5

Column: Table2.XLSX-Table_S1-Missing-Unnamed_1
Genes (1420): TMEM269, TAF11L3, TMEM247, MOB2, CYP1B1, OR5AL1, KCNK15, FAM240B, OR4C3, H2BK1, GAGE13, SELENOI, OR4C16, RAVER1, ZNHIT3, MROH5, MMP28, LOC100533997, ZAN, OOSP3, UPK3BL2, PARP3, RNF187, CACNG8, PERM1, SCYGR6, RHCE, GNG14, PTTG2, CASTOR2, PRAMEF22, NEURL3, FAM236C, HSPB9, RAB31, ADH1C, FIGNL2, GTSE1, EXOC3L2, KLF4, GPX2, OVCH2, HBG1, FBXL18, TAS2R36, C13orf42, CIMIP3, TAF11L10, CT45A7, H3Y2, CRYBG3, PYDC5, GSG1, PRNP, TRPM3, FTCDNL1, DEFB131B, ZBTB18, PANO1, CBARP, CRLF2, SH2B2, DPYD, MYO15B, HEXB, FMNL2, PRAMEF18, BNIP3, UBC, RASSF10, ARHGAP11B, GBA3, KCNJ11, GTF2IRD2, CR1, SPATA31A7, MST1R, FGF2, IREB2, SPDYE21, MCTS2, PCSK6, SNX6, TRIL, RNF115, TEAD1, CCDC200, CCDC33, UBE2U, ZNF316, UBTFL1, SRSF8, TADA2A, WDR27, PCDHGB5, C2CD2L, GIMD1, CNKSR3, DIO2, PPP1R9B, HPD, FAM90A10, LYZL2, PDE4DIP, RRBP1, NUDT18, OR2T11, GAS2L2, DNAH17, OR8U8, TSLIG1, XNDC1N, IQANK1, P3H3, EIF4G2, NUP98, GK, KRTAP4-7, CTXND1, CFAP74, CEL, GNAS, SCART1, GTPBP6, NANOGP8, GSTZ1, RGR, POTEM, SNX13, RNF40, PRM3, SPMIP1, ETDA, AKR7L, SPATA31D4, IFNA2, ETDC, PRAMEF8, FOXD1, GOLGA6L19, NPIPB3, NAXD, NEFH, ZNF415, CSPP1, CCDC196, FOXI3, ESYT2, ATP7A, ECPAS, PPIAL4C, SCYGR5, ART4, TTC8, ABI2, KIF12, SPEM3, ZNF221, CHAF1A, TYW1B, PSG7, OR9G9, CIROP, FAM90A5, PDE10A, PRDM10, CEP170B, ZNF761, FAM246C, PRICKLE4, PRPSAP1, MARCOL, C1orf167, GOLGA6L1, FAM90A18, SERPINA2, PCDHB16, SERPINB11, OR4K17, RAB34, DISC1, H3Y1, ELMO3, OR56A5, ZNF302, C3orf85, ARK2N, FAU, SCARF2, SPDYE10, OR12D1, ZNF41, CD164L2, NPY4R2, SDIM1, CT45A8, KIR2DS2, NEFL, AGAP9, SELENOW, KRTAP9-9, H2BC14, OPTN, PRSS56, TXNRD3, OR4C15, CASP8AP2, PRAMEF10, ARID3B, MTUS2, OR52P1, OTUD7B, ATP8B2, ZNF717, ZNF723, NBPF11, GAS2L1, PRODH, RBIS, SLC22A24, LCN8, COPZ2, TAPBP, TEAD4, NCBP2AS2, H4C7, TMEM225B, ARMC9, TMEM271, NBPF10, DDX17, DST, GMCL2, ADPGK, CPAMD8, SLC39A4, ACTN3, TCP11X1, SMIM23, SCYGR3, SLC37A4, OR8B3, PNMA3, OXA1L, CAPN8, SELENOP, PRAMEF19, CWC15, FOXO3B, TSGA10IP, GLYATL1B, TAF11L8, F13A1, TP53BP2, INAFM2, OR56B2, DLX6, ALG1L2, IZUMO1R, TEAD3, KLRC2, PRAMEF25, MARK3, SLFN12L, APLP1, SDR42E2, SRD5A2, CYTH3, OR13C5, FAM236B, RYK, XKR5, CCDC194, SIGLEC16, ANKRD30A, SFTPC, PIGBOS1, PWWP3A, SPANXC, TBC1D3C, PERCC1, RBM8A, RIBC2, OR8G3, OR8D2, NPIPB12, SELENOK, USP17L7, LRRC51, CCDC57, SSTR3, C20orf203, TOP6BL, PKD1L3, ERCC6, DHRS11, ADRA2B, LYSET, SMIM41, TMEM191B, PGBDF, CC2D2B, GOLGA6L9, DCP2, DNAAF3, OR2B8, SMIM45, CFHR4, NFKBIL1, PRAC2, C19orf85, ARL6IP4, SCRIB, DHRS4L2, LRRC55, CLDN34, DAZ3, MARCKS, SPON1, SMIM36, MDM2, C1QTNF2, MAPK8IP2, ORM1, CENPVL3, CDK11B, SLURP2, CDKL1, TCEAL1, SCYGR10, SMIM10L2B, ZNF488, ACP6, KIR2DL4, MSMB, MYG1, CCDC163, CEACAM20, CECR2, CRIPTO3, SPATA31D3, VN1R5, ALMS1, ZNF385C, SCGB1C2, RIMBP3, C17orf114, FAM90A13, MRPS21, RBM10, MRC1, SELENOF, KLRK1, NRP2, KPNA5, DCAF13, FAM228B, OAZ3, ALDH3B1, OR4M2, PLAU, TRPC3, TBC1D3K, PARP16, NBPF9, H2BC12L, VBP1, VN1R3, SUMF2, XIRP2, OR8J2, TUBA4B, TEX13A, BRCA2, RBFOX2, KLRF1, LIAT1, OR51B2, MT-ND6, APOBEC3H, OR10A6, SPATA31A5, ELN, VN1R4, H3-7, OR6Q1, PPIAL4E, CT45A2, PLA2G2F, GAGE4, IMPDH1, GCKR, RFX7, KCP, NCF1, SCYGR2, CLASP2, ARHGEF10L, PRKCH, ASXL1, INPP5D, EXOC1L, C10orf67, C11orf98, ZNF2, BAGE4, SCRT1, P3R3URF, CLDN5, UGT1A8, DPEP2NB, KMT5B, MUC1, HEATR9, HFE, C8orf89, LTBP4, OR8B2, PRAMEF20, ADGRL3, IKBKG, CCDC7, KIR2DS1, MYO9B, KIR2DS5, GRIP2, NBPF1, PRAMEF5, OR2L8, ETDB, OR4N4C, MYD88, PPP4R3C, ADH1B, TMEM272, ASCL4, ANXA4, PNMA6E, MALRD1, ANKRD36, OR11H2, PECAM1, TBCE, RBM45, CCDC188, TAF11L5, ODAD4, TRB, OR12D2, EPM2A, CD200R1, MGMT, FAM246B, POTEB3, CMPK1, AQP12B, MUC5AC, UHRF1, MTF2, MUC13, NPRL3, UMAD1, ADAMTS20, POLR2M, SMAD5, KIAA2012, ZNF595, CAMK2G, TAS2R33, CT45A5, YTHDF3, OR8U3, BACE1, TINCR, SPACA6, LHFPL3, DUX1, MT-ND2, KRTAP4-16, MYH7B, OOSP4A, FAM236A, USO1, PSMB3, ALDH1B1, TAF11L2, ITIH5, FLRT1, ANKRD34A, CSNK2A2IP, KIZ, SZT2, RAPGEFL1, HEMK2, BECN2, ATG9B, PIGX, TGFB1, GPX1, HRURF, SMIM35, GK3, DUXB, RBMY1C, LMO7, C8B, SPATA31A3, DERPC, CTAG2, ATP2C2, FAM90A8, TAF11L7, GABRR3, CENPVL2, TRA, LYPD4, PPIAL4A, TAF11L11, SAC3D1, LYZL1, PRIMPOL, SELL, FAM81B, SLC6A14, PHACTR1, NT5DC4, WASHC1, ZNF670, FAM90A15, ZNF722, DLGAP2, TMEM185A, OR8S1, VPS11, SLC35G4, TRIM64C, OR7G2, MYC, VEGFC, GORAB, NINJ2, AFF3, ZNF280B, NBPF14, DUX3, OR4Q2, TIMM23B, DCAF1, OPN1MW, SPATA1, GSTT4, CCL23, NPTXR, PRR20G, NEK3, C13orf46, DGKK, BRD3OS, SELENOH, SNX7, FCGBP, KRTAP7-1, GTF3A, CDSN, PPP2R2D, IQCM, PKD1L2, TNFRSF10D, BAHCC1, THSD8, SRGAP2, FOXL3, SVOP, CCDC197, SEPHS2, LYZL6, TBC1D3B, SPDYE14, C11orf97, MPC1L, TAF11L4, MMP12, NCKAP5L, ZNF727, ERVH48-1, RRM2, SPRR5, FOXO6, USP17L1, USP50, C16orf82, TUG1, PRSS2, KRTCAP2, GAGE12I, PRRC2C, CDRT4, PRSS41, PPP4R3B, DDX52, F2RL1, H2BC9, NR1I2, MLLT6, UNC93B1, GPATCH4, EMX1, ARL9, TMEM120A, SBK3, NBPF19, NBPF15, CCL15, SELENOT, GTF2I, PPIAL4F, TRPV6, STRIT1, CES2, PPIAL4H, FUT5, ACBD6, PRAMEF7, KIR2DS4, CYTH2, FBN1, CWC25, ERCC6L2, KMT5A, PCK2, HLA-DRB3, FCGR2C, OR10AC1, TAF11L13, FMO2, MYO19, OR52R1, LOC102724971, ZFHX4, ZNF232, ZBTB44, NCOA4, TAF15, PRPH2, FAM90A20, MYO6, PRAMEF33, OR52E1, HNRNPAB, KLK5, DOCK7, ADAM20, PIN4, PALM2AKAP2, TBC1D3F, TMEM114, KANSL3, H2AB1, MSANTD5, MRM1, CCDC149, LIN9, CDKL5, ERFL, CCL5, PRKD2, KRTAP1-3, TET3, LCE7A, TMEM217B, CT45A6, IST1, DCDC2C, PODN, SCAMP1, ADRB1, CALCA, RBP1, MICA, NUDT1, TSPAN10, STIM2, FCGR3B, DCP1A, TMDD1, ACAD11, FER1L5, SCYGR4, CCDC192, PALLD, TMPRSS11A, AGRN, RTL8C, GPR179, KLKB1, TEX50, KRTAP5-4, C1orf232, MUC3A, CASP12, ZNF888, ATM, SPDYE13, CD8B2, ANTXRL, OR4K3, MSRB1, SPEGNB, NR2E3, GPX3, XRCC1, SMIM43, KIR2DL1, PRAMEF13, CXCL16, TMEM132E, SAA1, OR56A4, MTHFD1, DNALI1, NBDY, CFH, DIXDC1, PDPK1, GRIFIN, NATD1, CENPV, SCHIP1, CYP4F12, C2orf81, SACK1D, PCDHB8, CFAP47, OR8K3, HDGFL2, CEP290, PLCD3, COL4A1, SUPT20HL1, USP17L15, SMIM10L2A, ARMCX4, PLEKHS1, TZMP1, TMEM238L, TMEM191C, BBS2, TSPAN17, OR13C2, SETSIP, MRPL45, MAP3K14, SYN2, SHISA8, CIMAP2, SLC38A3, USP17L8, PRR33, CHD1L, LHX1, ANKRD36B, TTLL6, PIP4K2B, MTX1, KLF18, LARP1, REEP6, FAM25C, ZNF726, LEUTX, SMIM42, GPHB5, RASL10B, USP17L3, SAMD1, FUT3, TMEM265, FDX2, CCL18, GYPA, LIX1L, FAM236D, CCDC195, SEM1, KRTAP10-7, SLITRK2, OR1S1, F5, SPC24, RIN2, TMEM275, ZNF718, CATSPERQ, OR4C45, SMIM33, SPDYE5, ACD, ARHGEF18, FAM90A14, LIN37, OTUD6B, FAM90A16, CEP19, REELD1, TPSB2, IDI1, OPN1MW3, SLC35A4, TXNRD2, ATXN8, AADACL3, MUC3B, NOL12, DUX5, EPPK1, CT45A9, TXNRD1, PCM1, KIR2DL2, PRSS51, CPHXL, DOCK9, GGNBP2, GOLGA6L7, BIRC5, SMC1B, FABP2, BAG1, RIMBP3B, NOTCH2NLA, TLE4, GOLGA6L22, TLE7, PCDHGA4, SATL1, OOSP4B, CDH23, TUBGCP5, GLB1, EEF1AKMT4, GDF10, MSL3B, TXNIP, SELENON, TEX53, B3GALT9, GAGE5, EI24, GAGE2E, ANKRD40CL, PRSS50, SPATA31F3, PARG, ABO, NLRP2B, TIMM23, H2AC12, SPATA31C2, LOC102724023, TPRX2, DVL1, HMCN2, OR2I1, OR4E1, TMEM71, OR51B5, TRPC5OS, SLC25A53, PCDHB3, ANKRD44, DPEP3, FADS6, TRIM48, ALDH9A1, FAM246A, SPDYE6, ENO4, PRAMEF12, LIPI, PLCL2, GOLGA6L10, TAF11L12, CYP3A7, DDIT3, SEBOX, TSPY9, NFASC, CYP51A1, OR14L1, RUMY3, HLA-DQA1, EFCAB8, DSEL, LPA, COG4, KIR2DL5B, RBP3, TRIM43B, NRXN1, TRIM75, ZFTA, RPL7L1, DNPEP, GSTT1, CRY2, PRAMEF9, ZFP57, RSKR, CXorf51A, PRB3, ADCK5, SPATA31C1, DEFB109B, CD24, NRXN3, MTLN, CCDC187, AGBL1, NBPF26, PCDHB9, ZNF229, PNPLA7, TPTE, PLEKHA2, MYCBPAP, OVOL3, ZNF689, CHAC1, H2AC14, KLF14, TBC1D3D, MAGI1, PRKDC, PTTG1IP2, AXL, RIMS2, TBC1D3H, EMILIN1, HSFX3, CCL3, TEX13D, TAF11L9, SYNRG, RBM15B, SUPT20HL2, OR5D13, SELENOS, LRCOL1, PAGR1, GOLGA8K, SEPTIN7, OR10J4, MS4A18, TAS2R45, TEX52, HNRNPCL4, IGFN1, SMIM31, MAP10, AGBL3, EDDM13, SRGAP2B, FSHR, SOFU1, ASCL3, MEIKIN, RASSF5, RHEX, OR8B4, FAM90A23, PRB1, USF3, SCYGR7, DIO3, SHANK3, C2orf92, OR51F1, LENG9, SCYGR1, PTPRQ, SUMO4, APOL4, H2AL3, DMD, LRRC63, AXIN2, SELENOO, KIR3DS1, AKR1C8, OR8U9, PDPN, PADI6, ZSCAN26, TRIM64, AURKA, FOLR3, EMG1, NUCB2, C17orf78, PROCA1, PSD3, ANKRD20A1, RPS4Y2, MIA2, MAGIX, MST1, ADORA3, PTPRH, H2BC3, DRD3, MED19, DUX4, ERN2, ERVFC1, BOP1, OR1D4, BAGE5, S100A2, TAAR9, TNNT2, COL26A1, KIR2DS3, DEPDC5, KDM1B, SEMA3B, C17orf113, AATF, SPANXN2, SMIM32, IL12A, PRB4, TENT4A, IGL, CYP27C1, SPANXB1, USP42, ITGA2, POTEG, CYP2D7, OR2J3, FADS1, BTBD8, HNF1A, LBHD2, TBC1D3E, SRCIN1, VSIG10L2, C20orf204, LYPD8, CENPVL1, FAM90A12, SPDYE11, HNF1B, LURAP1L, TUBB8, PRG4, RAB7B, FAM90A7, OR2AG1, KRI1, CD200, TDRD1, GRIPAP1, CCL16, TBXAS1, TBC1D2, TBC1D3, CYP2D6, ZNF518A, FAM90A22, PYCR3, GPX6, GPX4, TBC1D3L, TENT4B, DBT, CPHXL2, NOTCH2NLB, ZNF658, PNMA8C, C14orf132, CROCC2, FAM90A24, SELENOM, MDFIC2, TBC1D3G, C10orf143, NBPF20, CFAP99, NOTCH2NLC, PRAMEF27, PPP3R2, HNRNPA1L3, IQCJ-SCHIP1, DACH1, MUC19, ZNG1F, OR2J2, RIOX1, EPOP, SMIM38, PNMA6F, UBXN8, LOC102723407, TAF9, PRAG1, REC8, NCAM1, ZC3H11B, TUFM, OR8G1, OOSP1, RNF227, SPAG11A, PNLIPRP2, RAD9B, P2RX7, ANO2, CIBAR2, CLEC20A, KCNJ18, OR4M2B, SGCZ, CD300H, C17orf100, SLC45A4, CD300LB, PRAMEF1, WT1, CT45A1, SLC27A3, DUSP14, HLA-DQB2, LITAFD, GPIHBP1, PCGF2, R3HCC1L, ANXA8L1, DIO1, PVALEF, C1R, GDF2, HLA-DMA, TTLL8, C11orf71, MYORG, SPDYE15, RAB35, PTPN22, ZNF708, LACTBL1, HMGXB3, UQCRHL, HLA-DMB, SCX, LOC102723475, COQ2, MBD3L2B, MMP24OS, PRB2, UBE2L5, HCK, KRABD3, CYP4F8, ANXA8, SPDYE8, SYSRN, CGB1, MYOCOS, SPDYE9, NHS, MISFA, CT45A3, ZCCHC3, ECSCR, CLN5, CYFIP1, PAX4, MRLN, R3HCC1, ITPR1, MFN1, FAM90A9, GAGE7, POLDIP2, CCDC154, ZNF623, DOC2B, APELA, MUCL3, SPON2, CCDC141, STKLD1, MACF1, SCO2, PEG10, ZNF593OS, TAB3, EOLA1, GALNT9, SCYGR8, IKBKE, TSTD3P, SUN1, RNF225, TCEAL6, USP27X, NBPF8, PLGLB2, ZNF883, SOCS7, PRAMEF26, PDZD7, LILRA3, PRRT1B, RNPEPL1, MYMX, GAGE6, FCAMR, PIGW, SMIM10L1, SYT15B, HNRNPCL2, COL11A2, SELENOV, RAB6D, GCNT7, ARHGAP23, PCDH20, IL31RA, RYBP, FCRLA, OR2S2, SMIM40, NOXA1, EPHA6, CXorf51B, CTXND2, SMIM29, FRAS1, IRAG2, TPSG1, PMS2, HLA-DRB4, PRAMEF4, NAT2, DSCAML1, POM121C, MUC2, CNTNAP4, TOR1AIP2, GLYR1, ADCK1, TREH, RDM1, MROH8, TAF11L14, PMIS2, ZFYVE26, ASDURF, DENND1B, TEX13C, OVCH1, PPP1R2C, FAM237B, ZNF8, PIGP, INTS3, SPDYE18, MAGEL2, AKAP8L, GPR33, RCC1L, UBE2NL, NCOR2, FAM90A17, RAB42, FAM237A, CCNQ, DCHS2, AGAP2, CYP2A6, CISD3, CCL4, FAM193B, CD177, RAB4A, CNTNAP3B, GJA5, GGTLC3, TUNAR, MUC4, PIK3R6, WHRN, CSAG1, NBPF12, ALG9, IFNL4, GPRC5C, CRYBG2, JRK, CDC14C, ZNF598, SERTM2, OR1B1, ANO9, POLG, MAGT1, SLC12A8, B3GNT6, RAB44, TASOR, OR51G1, CFAP97D2, OR52E5, PCDH11Y, ATP2B4, TEX54, OR11H7, PRAMEF15, MILR1, FGF16, SEC22B, AQP7B, GOLGA6L6, PPP1R2B, HOXA1, H2BC17, PRAMEF11, HLA-DQB1, SCUBE2, TOMT, SPPL2B, ZNF274, DPEP2, KIR2DL5A, SPAAR, ZNF735, POR, LRRC74B, SPDYE17, DDO, AGAP3, TRIM51G, SYNM, POTEA, C1GALT1C1L, EMID1, TSHR, COPG2, ADH6, CYFIP2, SRGAP2C, DRC11L, PRIM2, TEX48, ORAI1, TAF11L6, FAM180B, MT-CO1, GGTA1, TMEM196, CCL14, MINDY4B, BAGE, EEF1AKMT4-ECE2, IL13, FAM90A19, VGLL4, NFILZ, NUDT4B, PRPF40A, CALCR, FOXD4L6, ABCA2, GABRQ, BAGE3, ZNF787, CP, GOLGA8A, CYP21A2, HNRNPCL3, OR5L1, CNTLN, TBC1D3I, IFI27, MEF2A, SMIM39, CGN, USP17L4, SPDYE12, FNDC5, SMIM44, SFTPA2, CT45A10, CACNA1C, DMAC1, NPW, HMHB1, RFLNB, SPMAP1, OR10X1, OR51E1, POLR2J3, PRMT3, PCDHGB3, TNFRSF8, PGBD5, SARM1, HSFX4, PROSER3, TMTC3, SMIM26, MAP1LC3B2, SPDYE16, ACACA, SELP, PRPS1L1, MIEF1, FAM240A

Column: Table2.XLSX-Table_S3_g-GWAS-Unnamed_18
Genes (133): KIFC1, SYNGAP1, BTNL2, TSBP1, ZKSCAN4, HLA-C, CSNK2B, VAV3, RNF5, HLA-DRB5, PAX8, ABHD16A, CSMD1, CFB, WDR46, TAP1, MICB, MCCD1, FLT3, STAT4, C2, MAPKAPK5, GABBR1, RSBN1, CTLA4, PHTF1, RING1, DDAH2, MUC21, ATP6V1G2, PSMB9, CLEC2D, BAG6, MUC22, BRD2, LY6G5C, TRMO, DXO, TRIM10, DDX39B, TRIM39, POU5F1, C1QTNF6, ADCY7, RIC8A, SKIC2, PSORS1C2, TAP2, PRRC2A, LPP, CEP43, ATAT1, UBD, AIF1, PPT2, ARID5B, VARS1, ABCF1, TCF19, TRIM26, HIPK1, TBX21, RNASET2, CD69, VWA7, OLFML3, VARS2, HLA-DRA, EGFL8, ATXN2, PSMB8, LSM2, BRAP, PRMT1, LY6G5B, LTA, TRIM40, C6orf15, DDR1, PSORS1C1, HLA-DQA2, SLC1A2, MAGI3, MDC1, ICOS, HLA-DOB, SAPCD1, ITGB3, HLA-DPB1, ZNF184, EHMT2, SLC44A4, RASGRP1, VPS52, MRPS18B, TMOD1, HLA-DPA1, DHX16, TRANK1, WHR1, HSD17B8, LST1, CCHCR1, PRCC, NCR3, RPP21, HLA-A, TNXB, PDE8B, PBX2, SH2D2A, IL2RA, H2BC13, HLA-B, CPT1C, HLA-DRB1, GPANK1, ITPR3, TG, CLIC1, H1-5, AGER, TNF, FOXE1, NOTCH4, XPA, PPP1R18, SFTA2, NELFE, FLOT1, BCL2L15, MSH5, DCLRE1B

Column: Table2.XLSX-Table_S4_C-GWAS-Unnamed_11
Genes (2015): PACSIN1, ADCY10, NUDCD3, ATP10D, DVL2, PRDM2, KANSL2, GSTA4, SNTG1, DNAJB5, MYOD1, KCNK9, SNAI3, GBP4, CINP, MYBBP1A, PPT2, ADAM22, COMMD1, WASHC4, SDCBP2, E2F7, PLEKHG1, GDF9, LILRA2, PXDNL, OVGP1, CYP27A1, CPLANE2, TEKT4, SAMD9L, SMAP2, NRROS, ZNF646, KIAA0319L, ZFP36L2, PROKR1, APOBEC3F, POC5, CCNI, BMPR2, PIGB, SPATC1, ATP13A4, PRX, SCAF4, ANKRD55, FAAP100, THNSL1, AMFR, BMERB1, CRYBB3, ZBTB49, KLC3, MMP3, HPS6, AMBRA1, CTLA4, ZC3H13, PCSK7, MAS1L, UBAP1L, GRM6, ZNF257, SETBP1, KMT2D, MUS81, SAMHD1, EXOSC3, TUBAL3, NECAB3, SPTBN5, VPS13A, PRRC2A, HCLS1, STING1, CORO2B, VPS9D1, MLH1, ZMYM1, PITRM1, OR2Y1, KANK4, HIBCH, DRC7, PDZD8, GPR75, EGFL8, ZNF790, SPSB3, VPREB3, ARHGAP30, ZNF778, INSC, SYT5, PHACTR3, PAQR5, ZBTB46, SMO, CLEC11A, RNF151, PCNT, PLPP5, FBXO44, COLGALT2, OR4A47, LARS1, DGKE, WEE1, RBPMS2, OR10G4, STAT4, TLR10, ZNF217, TRMT44, TMPRSS9, KBTBD12, MAP1S, DCLRE1C, RNF123, CCDC180, SIGLEC12, ALKAL1, C9orf72, PPAN, AHCTF1, PNPT1, PCDHA7, POLR3A, KANK1, ZCWPW2, NAA80, LRRC37A2, TMEM200C, FAM13A, MCOLN1, ERCC4, ANKAR, FDPS, PRRG2, RAPH1, DDN, TPRN, POLR2A, XRN1, EN2, ZCCHC7, YIF1B, ATP1A2, RPGRIP1L, IFNA4, WDR12, GALM, GFM1, TNFRSF13B, RABEPK, OR4X1, BTBD3, UNC79, LBP, ATP2A3, NID1, NEB, PDGFRA, DEMA1, NPL, TTC32, PSMB7, TLK1, GREB1, CEP68, USP44, TOGARAM2, DHRS9, EGFR, PCDHGA2, LAMB3, TMEM266, TRAPPC11, ITGA6, ZNF862, CEP152, MRO, CLDN23, TAP1, RP9, GALNTL5, STK33, WDR55, SIX4, PROZ, IL27, ZNF215, DYNC2H1, RGPD8, PSMF1, TBC1D10C, CHRD, C3, EPHA2, SLC2A7, LIG4, CD80, CHRNA6, NELL1, SIRPG, ZSWIM2, CACNA1E, GABRA6, HAAO, HERC5, DENND2A, ZBTB22, S1PR4, DONSON, SPTLC1, USP43, PLA2G2D, AHDC1, DLG1, DAZAP1, ANXA7, SALL3, SPEG, OR4A5, GOLGA4, OR2H2, ZNF181, OR51F2, ABCC2, ZIM3, EXD3, PLSCR3, BTD, HELT, FCRL5, PLXNA2, EPG5, C2CD2, UGT2B10, TRDN, LAX1, THOC5, FTCD, AHNAK, BMP4, KY, KNL1, DNMT1, NFATC2, EIF3D, C6orf47, RNF149, KCNK17, RADIL, OR10W1, DYRK4, CX3CR1, ZKSCAN4, LMCD1, GPRC5A, CDCA2, KIF24, OSGEPL1, RAB3IL1, UBD, CFB, SRRM5, LAMC3, CTNNAL1, MRPL44, ELL3, HLCS, WWC2, XPO7, ACTMAP, CDHR5, ZC3H14, SLC16A14, ZNF528, AP4B1, MCEE, USB1, PATL1, ALG8, ZNF197, RGP1, ZBTB12, TNS3, DGKH, UBQLN3, LGALS3, CBX6, SLC67A2, CARNS1, PAPLN, DSC3, CYP2C18, SH2B3, MED13L, OBSCN, EEF2KMT, TRIM52, CDH2, IQCN, PTPRK, SP3, APOBEC1, MYOM1, HSPG2, SEC16A, ZBED4, GBP1, ZBTB16, EDNRA, ZFPM1, RPUSD1, SEMA5B, TTLL10, CFAP58, MPIG6B, CCDC69, ZNF814, INAVA, FOXL1, HDLBP, FCHO1, ZNF829, NFATC1, EID2, BMPER, TACR2, FCRL4, PSD4, COG6, FEM1B, WNK1, TNFRSF1B, OR7A5, SLC17A2, ZNF100, SDHAF4, LEMD2, STYXL2, PEPD, SGSM2, STK32B, WFS1, INPP5B, OR2H1, TTC27, KCNH3, NOA1, CCDC174, PISD, TAF4B, NFKB2, TLR1, AAGAB, THBS4, ZSCAN12, KCNMA1, THRAP3, BRCA1, GOLGA8H, SCRN2, TEP1, GIMAP2, DUS3L, TOPORS, CIROZ, ABCA7, ELAPOR1, LOXL2, PASK, SMC4, LRRCC1, LAMA3, DYNC1H1, EIF4ENIF1, ATP23, SNTG2, NCR3, PLEKHH2, SLX4, WDFY2, HOMER3, SLC22A1, LYSMD2, CSF2RB, MRPL39, POLD3, FBXO38, ATP13A2, SLC27A6, DCLRE1A, TCIRG1, TRMT11, TAF1L, SOWAHB, LONP2, GABPB2, PARD3, MS4A12, SBDS, FITM1, P4HA3, MMP17, COG3, SEMA4A, CACNA1H, OR14I1, ENPEP, AGPAT3, RNF186, CCDC66, RPS6KC1, TCP11, CD33, AGL, SNX8, ITLN1, SCUBE1, ANO10, BRAT1, THAP3, HSBP1L1, BTBD17, PACC1, MYOM3, KPRP, DENND1C, MYOC, TCF19, FOXN4, PLCXD3, SYNJ1, KDM6B, SASH1, HLA-DRB1, NOD2, COL24A1, RASGEF1A, MUC21, MMUT, GBP7, UMODL1, PON3, DDX27, NACA, MAN1C1, CEP78, ZNF441, KISS1, CCDC152, BICRA, PEX26, SH2D5, ZPBP, HACL1, EPHA10, ZNF69, KSR2, OR8B8, C2, GBP3, CEP89, NPHP4, FIGNL1, PRMT6, DFFA, FKRP, OR10K1, COQ8A, SLC24A4, PTRHD1, DNASE1L3, LAMA1, BNIPL, CNNM3, ACOT12, ZSWIM3, CDH5, LAMA5, MCHR2, KLF6, RAB5C, FARP2, MEX3A, PRAM1, CEPT1, SKIC2, LRP1B, CAST, MCM8, VPS53, NADSYN1, CES4A, PDCL3, HERC2, MTCH2, LY6G6F, FBLN1, PRDM1, ADGRF4, TMEM209, WNT10B, TRIM31, AMY2A, LRCH4, DNAH5, TTLL4, ZNF845, ANKRD24, MDGA2, GLYCTK, SLC39A5, HLA-C, SLC18B1, CCDC59, ECI1, CHRM3, MISP, TUBE1, TP53I13, ANKDD1B, OR6K6, ZNF830, FBXO42, CORO1A, TOP3B, ZNG1A, DNAAF11, MARK4, COL23A1, CDK10, RAB3GAP2, SEZ6L2, TWNK, FLOT2, RPS6KA4, ZNF107, MYOM2, TRIM16, BRD10, SLC49A3, LCN6, HSF4, DTX3L, ZDBF2, CSMD1, OR6B2, MKI67, NAPRT, ARL6, HLA-DPB1, EML5, GLIS3, TNC, JAKMIP3, ABCB11, CCDC18, FAM220A, OR10G8, ELF1, ZNF665, FREM1, CD5, KLHL28, TMCO4, CD6, FAM135A, VWA8, CEP43, SFTA2, CUX2, NBAS, NAPEPLD, TNFSF11, CYP8B1, INHBE, PWP1, CDH9, OBSL1, AKNAD1, CATSPERT, FAM171A1, CMKLR1, CYBA, H2BC13, TLR3, PTPRA, OGA, DMBX1, NLK, RYR2, SON, SYNPO, FRY, MT1B, DYNLT2B, SNAPC4, GON4L, AVIL, PXK, KLHL33, FOXD3, CCHCR1, DNM1L, GLDC, ARFGAP3, HSD17B13, OR10J5, ZNF223, ARVCF, DAAM2, GART, SULT1A2, DNAH7, GALNT8, TMEM202, ANKRD26, NCF2, NSRP1, DDIAS, SF3B3, GTF2H4, DCLK3, GEMIN6, ATRIP, GAD2, RNASE1, OR12D3, PCYT1A, GAL3ST3, CRYBG1, CELSR3, SHCBP1, KANK3, PDILT, ENDOG, CNR2, FUS, FLAD1, MPHOSPH10, LRRC43, DLEC1, BORCS6, CPS1, ITIH3, ZNF620, PLEKHA1, APBB1, NUDT22, LY6G6D, SLC35G2, KLHL27, ZNF571, ASCC2, ZNF565, DSPP, TPCN1, LTBP2, LRRC34, ZNF417, STAB1, ITGA9, TACR3, TYK2, MOK, FRG2B, GPR135, NOP53, NPEPPS, RSPH10B2, ACYP2, ZNF174, DYSF, ASIC3, MCCD1, KLRB1, STEAP2, NRDE2, GOLM1, BPIFB1, EHBP1, SYT8, MUC5B, PCOLCE, PRORP, SIN3B, TRIO, KIR2DL3, DHX37, MFHAS1, ZNF780A, OSMR, IPO11, SLFNL1, PCDHGA12, VARS1, ARHGEF17, HAX1, ABCA12, EPS15, CFAP107, LCP2, GPR42, RASGRP4, SESN1, BLTP3A, ZNF662, MYO1G, ANKRD11, MRPL18, DXO, CNDP2, ZSWIM9, ZBED6, TSC1, ANKRD18A, AP3B1, SDSL, LRWD1, MYH15, MED4, GOLGA8S, AKNA, ADCY3, RPAP1, SPIRE2, USH2A, ZDHHC11, OR11A1, FEV, TMEM239, MICALL1, TXNDC12, PGM2L1, MLYCD, ENTPD8, SH2D4A, ZC3HC1, DENND2C, H1-1, TMC3, XDH, MTSS1, CPVL, TNK2, PVR, TSNARE1, PIH1D1, CROCC, RGS11, BRD2, GABRR2, ANKRD62, IFI44, RNASE7, CASP4, POP7, DNAI3, NXF1, FKBP9, IFITM2, BPIFB3, SYTL1, PIK3C2B, MICU2, MEGF8, LEFTY1, SLC5A10, ADAMTSL4, RWDD3, DNAH9, SAPCD1, IGFALS, NOD1, KRT71, COL21A1, AKAP13, ZNF277, RAPGEF2, GJB7, GABBR1, SPINK5, ISG20, BACE2, GSX1, C12orf42, FAM107B, GBGT1, GBF1, UGT2B15, PKD1, CORO7, ADGRB1, ESPL1, MADCAM1, HERC3, FAM13B, LZTS3, WDR7, ATP6V1D, ITIH1, ARHGAP24, LPCAT4, HERC1, PSMB9, RNF32, NUP214, AQP4, OR4D9, HACD1, HEATR5A, KCNN3, IQCF1, DAP3, NUP58, EGLN2, HOOK2, NOB1, ANKRD12, TMEM132C, DMBT1, GSDMA, HLA-G, STX5, CERS6, OR6C3, PTH2R, TRANK1, POU4F1, WDR97, MAP1A, RIC8A, ZNF33A, CNGB1, MBP, DGCR8, ZNF500, PGLS, CNGB3, LY75, CEP57L1, PLEKHJ1, CACNA1I, CNTNAP2, COL5A1, SMCO1, MAP4, CALCOCO1, COL28A1, BRSK2, SLC52A2, SLC12A7, COL4A3, CENPF, KHDC1, ILK, SLX9, SLN, DNAJC28, PLEKHG4, BBS10, MEGF9, CLIC1, UGGT2, AGER, HMMR, EVC, LRRC8C, ZNF780B, SPINK8, MIER1, ADAP2, HDAC5, MUC22, INPPL1, FLG, TMEM116, BCKDK, PTPN14, AIRE, ZACN, DNAAF8, CNTF, RTN3, SIGLEC11, S100A4, PLEKHA4, SBNO1, C6orf15, PUM3, CHN2, PNISR, LIMK1, ZNF585A, SHMT1, PAWR, PKHD1L1, KCNV2, BPIFC, SEPTIN10, ALPK3, AMDHD2, MYH4, RFPL2, HLA-E, ZNF592, ATF6, EXOSC4, BCHE, GAPVD1, OR11L1, SAXO4, RPS6KB2, MDC1, LAT2, KCNC1, SLC25A34, VGF, PLA2G10, VTN, WHAMM, SLC25A29, TG, DNAH3, TRPM2, CLRN3, CCDC190, CDC5L, CHRFAM7A, BTN2A2, ZNF276, RNF121, ZNF282, LYRM2, PAOX, DNAH10, KRT16, TRIM47, PAICS, MAGI2, CD4, RSPH4A, CPO, HUNK, FASTKD2, CEP97, C3orf18, DNAH1, TRPV4, ANXA11, ATL2, POLE, BRWD1, FBXO41, OR5V1, IQGAP1, OR8K1, LILRB5, ZAR1L, HLA-DQA2, MGAT4C, DCLRE1B, SLC25A45, LSM14A, GOLGA3, RIPOR3, ZNF831, HLA-DRB5, KIAA0586, CCDC28B, G6PC3, SSH1, ZNF577, SLTM, TSBP1, EIF2B3, ABHD16A, BTN1A1, EFCAB3, SLFN12, WDR90, SNAP47, LMAN1, DCTN1, PCDHGB4, SPEF2, KRTAP21-3, PTX4, P3H1, ZC3H3, ADGRB2, ATIC, PDE7A, BTN2A1, IGF2BP3, CRTAP, CUX1, GPBAR1, COQ4, SLC44A4, IL17C, PAN3, FSTL5, OR2B2, CPPED1, SUSD1, ZKSCAN8, RNF39, SLAMF8, VPS13B, WFDC1, PSMB4, SPTB, TRAPPC13, TMEM237, MOCOS, KCNH2, DSCC1, IKBKB, CLASRP, MUC16, TAS2R19, CRNN, ZNF839, AURKB, RIPOR2, COL11A1, COL6A3, IGHMBP2, PMM1, RING1, KIAA0232, SIX6, THADA, SYCP2, CUBN, COL8A2, MSH5, ETV6, KLK11, BTN3A2, C5, OR2G2, PRR12, DENND1A, FUT2, RSPH6A, SOX13, ZSCAN1, ANKRD27, SNAPC1, EPAS1, PTPRO, SH2D2A, CYB5D1, UTP18, OR11H4, SEC14L1, PDS5B, TCF23, PDCD1LG2, WDCP, A4GALT, PM20D1, RETREG2, NELFB, ANKRD33, TENM2, DCST2, C6orf141, GOLGB1, TMEM86B, CCDC110, CCDC73, NCKAP5, RNPEP, CCDC40, WDR81, CFAP57, PLPP6, MANBA, MUC17, MICAL3, TMOD2, DDX60L, PEX5, CD86, LRRIQ1, USP40, SYT15, OR4K14, TAP2, B4GALT6, ALG14, NCOR2, ZNF526, IDUA, SYNC, GOLGA2, LENG1, ACOX2, AHR, SORL1, IRF7, HENMT1, TMEM87A, SRRM2, TTN, SKIC3, FGD6, MPEG1, CCDC88B, TCAF2, MVB12A, ZKSCAN3, PRDM4, VPS13D, PRSS16, SNED1, GHRL, CFAP36, B4GALT7, RAI14, PGBD1, CATSPERD, NWD1, TUT1, IFT81, TRAPPC5, HDGF, ANKDD1A, CDK5R2, ZNF236, MARCHF10, MAPKBP1, FAM181A, ELF3, ARFGEF2, CATSPERG, UBQLNL, INSYN2B, CDK5RAP2, JAK1, MSMO1, GRK5, TENM4, TAGAP, LSR, SLC75A1, USP29, FGGY, ANGPTL1, OGDHL, TBC1D4, PLCD4, SLC35B2, SCARA3, TTC28, DCAF17, TRIM40, HDDC3, ATAD5, ABCA13, EFCAB13, AASDH, NSMCE4A, ASB18, ARMC5, FTSJ3, H1-2, WDFY4, HYOU1, DVL1, TMEM119, ZNF43, FDXACB1, RPL14, TTC34, PWWP2B, PTPRN, NAIF1, KANSL1, CPD, MT4, RNASET2, FOXN1, RFX5, POTEC, LOXL4, RPS6KL1, C2CD3, OR5M8, WSCD1, ARL6IP6, CA2, SRD5A3, ARID3C, PRR19, PIK3R3, SLC4A1, CCDC71, BMP7, RTKN2, OAS2, GPATCH8, SSTR5, RETNLB, RP1L1, LIN54, TEFM, CCP110, PABPC1L, FTMT, ACTR1B, RASD1, OLFML2A, LRRC37A, CDK5RAP1, RRAS2, BCR, MLXIP, VPS41, NOL8, SAMM50, KRT74, NCAPD3, EXOC6, FASTK, CAP1, ECT2L, PCDHA4, IFT27, CBX2, INTS14, SEC14L5, TLN1, ZNFX1, KIF21B, DYNC1LI1, MSANTD2, ITPK1, CLIP2, AGRP, PPIP5K2, MIGA2, SIGLEC5, ITSN2, OLFM4, DHX16, SPATA7, KRT7, C21orf140, NKAPL, GEMIN4, RAI1, POLR1E, INF2, NFATC4, BEST4, KRT6A, ITGAE, PDZRN4, PPFIA4, CR2, IRAG1, SMAD3, KAT6A, HTATIP2, RPL13A, NYAP2, EPHB4, BTN3A1, FAT4, TNFRSF14, POM121L12, LRRC25, CCDC28A, XRRA1, SLC52A1, RPRD2, AOC1, ALOX15B, OR10C1, PDE4B, C4orf36, DCSTAMP, CHSY1, TRAF3IP2, ZC3H6, CDHR1, KMT2B, ETV2, CAVIN2, AHRR, ATF3, ZNF285, ZNF366, MYH6, ZNF616, TRPA1, NEIL3, SSRP1, TAS2R38, ANGPTL4, P2RY11, SEL1L2, PTPN21, PLG, AGPAT5, STARD3, UROS, CEP128, ASF1B, C7orf57, USP35, COL2A1, CDC14B, ZNF138, IQCH, LY96, TBX6, TEX15, SPPL2C, UNC13B, ZNF28, PELP1, CCDC34, GPANK1, GPR158, ZNF639, TMEM161A, POLG, ZNF467, TMEM129, DENND6B, DCTN5, TSSK2, SLC26A4, DALRD3, LPIN3, ANXA1, TMEM223, APAF1, PPP1R18, SPTA1, ZNF728, OR5K2, SLC25A37, FAM90A1, RAPGEF5, TNXB, ASTN1, OCA2, PNN, C1QTNF12, SRSF4, THEMIS, APOB, PAQR9, COBL, LNPEP, SYVN1, FKBPL, ETFA, TPTE2, RAD54L, SHANK2, WDR49, KCTD19, ERBIN, ZNF322, DNA2, NLRP4, KIAA1958, ZNF70, ADA, HIGD2B, TFAM, ZFHX3, CHD3, HIC2, PLXNB2, VPS35L, VAV3, VPS13C, ZNF416, ZSCAN31, MYBPHL, TSC2, BLTP1, LNX2, ABCD4, CSF2, PPP1R12B, SUCLG1, AHNAK2, HLA-B, DUSP6, RNF175, NOMO1, WDR31, PHF2, FAM167A, PNPLA3, UNC13A, CAMKK1, DHX58, SLC10A6, MAPT, RARS2, EPC1, KRT25, BCDIN3D, IGFL1, SP140L, C1QTNF6, BAZ2B, PRR14L, BTG2, DMP1, DHX32, TMPRSS6, DUSP18, CACNA1A, RREB1, PSORS1C2, DNAH2, COL1A2, RAB3D, LAMA4, KIF1A, STPG1, LTA, STAU1, NHLRC2, MAP3K5, WASHC2A, PUM1, FLG2, HMX1, CLASP1, RIPOR1, ATG16L2, CELSR2, TMEM87B, OTOP2, PDIA2, ALG12, ZAP70, CLBA1, ALPK2, ITPR3, ZIK1, MLKL, VASH1, CCR3, TDRD15, WBP1, ZNF212, PRR23C, MMEL1, ZNF469, RC3H1, LRRC53, SFTPA1, RAB1A, PROB1, HP, CCDC25, MSH3, TSPOAP1, GRIN3B, PAXX, VWA3B, GEN1, USP31, TTI2, DMRTC2, FUCA1, ADGRV1, TMTC4, UPK2, NLRP6, CMYA5, IGSF10, LGR4, SLC17A3, MTAP, ANKRD46, SPATA31F1, DCST1, ACTL7A, SLC35A5, CCDC181, PHYH, ZNF813, AGAP6, HLA-DRA, NBR1, DPT, IGF1R, TLR4, GARIN5B, USP6NL, CEP83, SERINC3, SERPINC1, ITGA7, IL7R, OR1M1, PANX1, FAM149A, ABCB10, PIEZO1, ARHGEF26, OR14A16, RNF208, BAG6, BSN, FBXO43, FYB1, GLI2, PSRC1, SLC12A4, PRELP, PABPC3, ZNF615, TMEM131L, ETV3L, ALDH16A1, FBXO34, UST, TMEM221, HTT, BICD2, FUT9, CFAP46, SLC60A2, SLC29A3, CTR9, KIF26B, PGM2, WDR87, GTPBP10, FSIP2, IQGAP2, FAM114A1, CDH22, SYT13, HMCN1, MPP4, XPA, CHRM5, HELZ2, LONRF2, CEACAM7, ARHGAP1, ABTB2, NSA2, ZXDC, OR10H3, SIGLEC1, EHMT2, ZNF816, OR10V1, GLYAT, PRSS12, SPATA19, FGD2, SEPTIN4, DHX34, WDR46, CBLIF, KIF7, EMP2, CFHR3, CTSS, CALCOCO2, PLIN4, MGAM, SNX29, TAF1B, MINDY1, PKNOX1, CEP290, TRIM7, GALNT16, RRP1B, SAMD7, C15orf40, LRIF1, RPTN, ZC3H4, ZNF638, ACKR5, TNFRSF9, THAP7, MPZL2, LENG8, ANKRD33B, KIF5A, USP5, TOM1L1, PLPPR3, DPH1, KRT76, ZKSCAN2, UNK, MMP1, ADRB2, TNRC6A, PADI3, PFN1, GLOD4, COL14A1, TRIM10, PSG8, SF3A2, MYLK2, ZC3H10, NEO1, KIR3DL2, CAPN5, SQLE, PMF1, ANKLE1, ATXN2, SURF1, FBF1, OR6X1, ACOX3, ODF2, HCN2, LIPT2, NPIPA2, RIN3, CLPTM1, GDF15, SERPINA3, SLIT2, GAL3ST4, CD1A, DEF6, TRIT1, IL17RC, DNHD1, DHX8, SGIP1, LRRC1, LRBA, ACSM3, POM121L2, IP6K3, DNAJC21, CLK4, SCAP, ADIPOR1, PLCG2, COMMD2, PLXND1, ADGRL2, PUS3, ACOXL, CLEC2D, PLEC, SSMEM1, ADAMTS6, LRPAP1, PNKD, ITGB3, ADCY7, NLRP8, ZBTB39, APOC4, GJB2, ADAM19, LRRC20, BCAN, PHKB, GOLGA8R, NPEPL1, IRF3, MADD, LY6G5C, KLRG2, RELL2, ADGRG6, UBAC1, MMP20, GLB1L2, OTUD4, AKAP12, AIMP2, C3orf62, ALPK1, CD226, SIGLEC15, ARRB1, CPXM1, FILIP1L, ZNF486, ANO7, SEZ6L, RPAP3, PAQR4, HSF5, BST1, PPP1R9A, MAP3K11, SESN3, CTTNBP2, LRRFIP2, RPP21, PTPRZ1, RNF213, DCHS1, ZNF768, ECSIT, MYO18B, TYW3, NEMF, SPECC1L, IL2RA, ALG6, HYDIN, ZFAND2B, SSH2, LILRA6, MACF1, BMP2K, OR1N1, TCTN3, CAPN7, ZNF341, SH2B1, KCNMB1, CACNG5, FMOD, MCM2, ZNF177, ZBTB37, WRN, MMP15, FBLN2, REV1, BNIP1, CASS4, C10orf71, OR10D3, SLC6A13, MAST4, RGS22, LRP1, AJAP1, PIK3R4, SLC15A2, MAPK6, PRRC2B, MRS2, TSLIG3C, NFU1, ZFYVE16, OAS1, ZNF250, H6PD, LCT, TYRO3, NIPSNAP1, SLC24A5, SERHL2, LTBP1, PSORS1C1, ALG10B, CCDC17, ZNF737, REV3L, SOX17, LRRC36, PLCL1, GARIN4, LGR5, TNFAIP3, FBLIM1, DYNLRB2, LPP, CFAP61, WIPI2, PTK7, TTC16, PNP, ZBTB4, RMI1, IL16, ZNF184, MPDZ, PIWIL2, BMP1, CATSPERH, CAPSL, HOXB7, WDR17, OR14J1, SCAPER, UNC5B, INPP5E, ABCA4, MAN2B2, DDRGK1, PTPRB, CYP4V2, MICB, GOLGA5, RGL2, TLR6, TOLLIP, PKP1, HLA-DPA1, TSEN54, ITGAX, SWT1, CKAP2L, OLFML2B, TMEM176A, ANGPT4, ADAMTS7, ARHGAP27, GRB7, CTSL, MGAM2, COL4A4, KCNK18, USP14, B4GALNT3, OSBPL6, FAM161A, CDC42BPG, NOL6, PHETA1, CCER1, PSKH1, KRTAP10-1, ZMIZ2, ANKRD18B, HSPA1L, TMEM214, MBOAT2, DCDC1, IPPK, RAPGEF3, TRIM25, LRRC56, OPA1, NOMO3, ERVMER34-1, SPTBN2, RNH1, TAPBPL, PRLR, MCPH1, ZBED8, SVIL, NUBP2, SCAND3, CCDC136, C10orf90, RHOF, PPM1F, RTN4IP1, RGS2, IFIH1, NLRC5, VARS2, MECOM, NAA25, ARSG, CNTRL, E4F1, ZNF667, RNF38, CHIT1, COMP, PTCHD4, SCT, PTPRN2, EXTL3, CLDN24, SYNE1, ABCA6, FAM177B, HAPLN1, SLC8A3, MCM3AP, FAIM, SART1, COL6A5, HTR3E, ITGAV, LPXN, TMEM171, CATSPER3, TRPV2, MORC1, CHMP4A, HLA-DOB, FZD3, CYP26C1, SLC23A2, NSL1, PEX6, PMEL, GIGYF2, OLFML1, CPSF1, ZNF589, CD2, ZNF267, CHEK1, LST1, DPYSL4, DRC11, CADPS2, SPZ1, GUF1, FNDC9, LPIN1, BTNL2, NSUN4, HLA-A, NTN5, PKD1L1, PDLIM4, OPN3, SLC30A5, TRMO, SLC29A4, RILP, C4A, ZNF597, SP140, KIAA1549, ANK2, TPSD1, BAIAP3, SLC25A2, PLA2R1, NSUN7, RNF150, H1-5, GUCY2D, SGSM1, RYR1, ZNF547, UGT2A3, NUP133, PILRA, NIM1K, NBEAL1, PDE4A, HOMER1, POMGNT2, HRG, PCF11, TOMM40L, PLSCR1, PIGG, SPP1, ZNF786, RCSD1, CHRNE, VWA7, STN1, ATP11B, PROS1, ZC3H12A, TKFC, MAG, MXD4, OR2W1, TAF11, TRIM42, CPQ, EFTUD2, DGLUCY, DRD4, SNTA1, ATP8B3, OR6B3, PIGR, CNKSR3, MSLN, DDHD1, ADAM15, ADRB3, SFT2D3, ARHGAP45, RIC1, MCL1, FMNL1, C8orf82, NOTCH4, UROC1, GASK1A, CMA1, ERN1, COL20A1, MAP7D1, ALCAM, OR4N2, CAND1, EBF2
